Paper: PMC12291938
Source: Rummagene, which extracts columns of genes from supplementary tables. Genes are given as human symbols even where the study used another organism, and not in the table's order.

Column: antioxidants-14-00772.nxml-Table_1-C-HUVECs_Control_vs_BP_Treatment
Genes (19): ANXA8, CCDC190, COL3A1, DSP, H3C10, IFI44L, KRT14, KRT17, KRT7, MX1, PKP1, PLXNA4, PTX3, SELE, SOX18, SULF1, SULT1B1, TGFB2, TGFBI

Column: antioxidants-14-00772.nxml-Table_1-Unnamed_1
Genes (19): CCDC190, COL3A1, DSP, H3C10, IFI44L, KRT14, KRT17, KRT7, MMP1, MX1, PKP1, PLXNA4, PTX3, SELE, SOX18, SULF1, SULT1B1, TGFB2, TGFBI

Column: antioxidants-14-00772.nxml-Table_2-Gene_Name
Genes (36): AFAP1L2, APOA1, APOA2, ARHGAP23, ATXN2L, CADPS2, CAMK2D, CAMK2G, CARMIL2, CCNK, CIT, COL13A1, DST, EGF, EPB41L1, FLG, FNDC3A, GALNT2, GRIN1, GTF2F1, LEMD3, MAP3K12, MCM4, MYCBP, MYH16, NACA, NOM1, PIK3C2A, PLEKHG2, PRKN, PTGFRN, SFXN5, TTC38, VANGL1, YJEFN3, ZSWIM8
